Gene lists read by software from the paper's tables and supplementary files (Rummagene). Names were converted to human gene symbols, whatever the organism studied; row order is not kept.

Genes (7): ACTB GAPDH KLF4 LIN28A NANOG SOX2 UTF1
Column: IJBMS-20-1200.nxml--Target
Caption: Quantification of gene expression was performed using specific primers for the target genes (**Table 1**)  Primers used for RT-PCR and quantitative real-time PCRACTBGAPDHΒ2MOCT4ANANOGSOX2KLF4LIN28REX1ESG1UTF1

Paper: PMC5749353
